Paper: PMC3527541
Source: Rummagene, which extracts columns of genes from supplementary tables. Genes are given as human symbols even where the study used another organism, and not in the table's order.

Column: pone.0052264.s003.doc-0-Involved_genes
Caption: we selected 322 diseases related to development delay or congenital physical anomalies, listed in **Table S2**  Disease loci investigated by Enhancer Chip array.(DOC)  Click here for additional data file
Genes (169): ABCD1, ACSL4, AGTR2, ANOS1, AP1S2, APC, AR, ARX, ATP6AP2, ATP7A, ATRX, BCOR, BMPR2, BTK, CACNA1C, CASK, CDKL5, CFC1, CHD2, CHD7, CHM, CLCN5, CNTNAP2, COL11A1, COL1A1, COL1A2, COL2A1, COL4A5, CREBBP, CRIPTO, CTNS, CUL4B, CYBB, DCX, DKC1, DLG3, DMD, DNASE1, DYM, EDA, EDNRB, EFNB1, EGR2, ELK1, ELN, EXT1, EYA1, F8, FBN1, FGD1, FLNA, FMR1, FOXG1, FOXL2, FOXP2, FTSJ1, GDF5, GK, GLA, GLI2, GLI3, GPC3, GRIA3, HNF1B, HPRT1, HSD17B10, IDS, IL1RAPL1, IMPA1, IRF6, JAG1, KDM5C, KLF8, LAMP2, LEMD3, LHX4, LMNB1, MAGI2, MAOA, MECP2, MID1, MITF, MNX1, MSX2, MYCN, NDP, NEBL, NEXMIF, NF1, NHS, NIPBL, NKX2-5, NLGN4X, NPHP1, NR0B1, NR2F2, NSD1, OCA2, OCRL, OFD1, OPHN1, OTC, PAK3, PAK5, PAX3, PDHA1, PHEX, PHF6, PHF8, PITX2, PKD1, PLP1, PMP22, PORCN, PQBP1, PREPL, PRPS1, PTPN11, RAF1, RAI1, RB1, RET, RPS6KA3, RS1, RUNX2, SALL1, SATB2, SCN1A, SH2D1A, SHH, SHOX, SIM1, SIX1, SIX3, SIX6, SLC38A5, SLC3A1, SMC1A, SMS, SOX3, SOX6, SOX9, SPINK1, SRY, STS, SYN1, TBX5, TCF4, TCOF1, TGFBR1, TGFBR2, TIMM8A, TP63, TRAPPC10, TRPS1, TSC2, TWIST1, UBE3A, VCX3A, VEGFA, VHL, ZDHHC15, ZDHHC9, ZEB2, ZIC2, ZIC3, ZNF41, ZNF674, ZNF81
